Paper: PMC11231438
Gene lists read by software from the paper's tables and supplementary files (Rummagene). Names were converted to human gene symbols, whatever the organism studied; row order is not kept.

Column: fcvm-11-1406953.nxml-Table_7-MUpro_sequence-based
Genes (5): KRT1, KRT3, KRT4, KRT5, TFF2
